Gene lists read by software from the paper's tables and supplementary files (Rummagene). Names were converted to human gene symbols, whatever the organism studied; row order is not kept.

Genes (5): BAX GAPDH TET2 TCEAL1 TET3
Column: JCMM-21-387.nxml--Gene
Caption: equalled to 500 nM; primer sequences used in individual reactions are listed in Table **1**  Sequences of primers used in qPCRBAXR:BCL‐2TET2TET3p21p53Lin28GAPDH

Paper: PMC5264131
